Source: Rummagene, which extracts columns of genes from supplementary tables. Genes are given as human symbols even where the study used another organism, and not in the table's order.

Genes (44): HNRNPA2B1, SART3, ZC3H14, CELF4, CPEB4, DAZAP1, YBX2, HNRNPCL1, SRSF1, CPEB2, HNRNPA1, HNRNPC, RBM28, RBM45, SRSF9, FXR1, HNRNPH2, SRSF10, HNRNPL, PABPC5, IGF2BP3, FXR2, PABPC4, SRSF7, RALY, ENOX1, U2AF2, MSI1, SFPQ, HNRNPK, PCBP2, FMR1, KHDRBS1, PTBP1, TIA1, ESRP2, RBM5, PABPC1, PCBP1, QKI, LIN28A, YBX1, HNRNPA1L2, SRSF2
Column: bty244_bretschneider.38.sup.1.xlsx-Sheet1-Unnamed_4
Caption: **Supplementary data**  Click here for additional data file

Paper: PMC6022534
